Gene lists read by software from the paper's tables and supplementary files (Rummagene). Names were converted to human gene symbols, whatever the organism studied; row order is not kept.

Genes (5): RPL3, SAP18, SAP130, HDAC4, HDAC6
Column: Table_7.xlsx-Table_7A-Gene
Caption: Click here for additional data file

Paper: PMC6410660
